Paper: PMC8767154
Source: Rummagene, which extracts columns of genes from supplementary tables. Genes are given as human symbols even where the study used another organism, and not in the table's order.

Column: DataSheet_1.docx-0-Gene
Caption: list of genes and their association with different types of cancer is provided in **Table S1**  Click here for additional data file
Genes (17): APC, BRCA1, BRCA2, CDH1, EPCAM, MLH1, MSH2, MSH6, MUTYH, PALB2, PMS2, PTEN, RB1, RET, STK11, TP53, VHL

Column: DataSheet_1.docx-1-Gene
Caption: list of genes and their association with different types of cancer is provided in **Table S1**  Click here for additional data file
Genes (11): APC, BRCA1, BRCA2, CDH1, MLH1, MSH6, MUTYH, PALB2, PMS2, RET, TP53

Column: DataSheet_1.docx-2-Pathogenic_variants
Caption: list of genes and their association with different types of cancer is provided in **Table S1**  Click here for additional data file
Genes (9): APC, BRCA1, BRCA2, CDH1, MSH6, PMS2, RET, STK11, TP53
